Paper: PMC11781692
Source: Rummagene, which extracts columns of genes from supplementary tables. Genes are given as human symbols even where the study used another organism, and not in the table's order.

Column: pone.0318125.s004.xlsx-iact_ALL-gene_Symbol
Genes (1135): A2M, AARS1, ABCA1, ABCC1, ABCC10, ABCD2, ABLIM1, ABR, ABRAXAS1, ABTB3, ACACA, ACAD10, ACADL, ACADSB, ACLY, ACTC1, ACTN1, ADAM12, ADAM19, ADAMTS15, ADARB1, ADCY7, ADPGK, ADRA2C, AFF3, AGFG2, AGL, AGT, AHNAK, AHR, AK4, AKAP6, AKTIP, ALDH1A1, ALDH1L2, ALDH3A2, ALDH3B1, ALDH4A1, ALDH6A1, ALPK3, AMIGO2, AMOT, AMOTL1, ANGPTL2, ANGPTL4, ANK1, ANKFY1, ANKRD28, ANKRD33B, ANKRD52, ANP32B, AOPEP, AP1S1, APCDD1L, APLN, APLP1, APLP2, APOBEC3C, APOL6, AQR, ARF1, ARF4, ARHGAP20, ARHGAP28, ARHGAP35, ARHGAP6, ARHGEF12, ARHGEF2, ARL15, ARL8A, ARNT2, ARPC2, ARPIN, ARRDC4, ARSD, ARSJ, ASIC1, ATE1, ATF3, ATM, ATOH8, ATOSA, ATOSB, ATP10A, ATP5MC2, ATP6AP1, ATP6V0B, ATP6V1A, ATP6V1G1, ATP8B2, ATPAF1, ATRX, AUP1, AXIN2, AXL, B4GALNT1, B4GALT1, B4GALT2, B4GALT4, B4GALT7, BABAM2, BACE2, BACH1, BAK1, BCAM, BCAT1, BCL2, BCL6, BCL9L, BDH1, BHLHE40, BHLHE41, BICC1, BIN1, BIRC2, BLOC1S2, BMAL2, BMP3, BNC2, BPNT2, BRINP1, BSG, BTN2A1, BTN3A2, C11orf24, C12orf75, C1RL, C1orf115, C1orf21, C1orf52, C1orf56, C2, C2CD2, C2CD2L, C3orf18, C5orf15, CA5B, CAB39, CACHD1, CACNA2D1, CADM1, CALB2, CALD1, CALM2, CALU, CAMK2D, CAND2, CAP1, CARD10, CARHSP1, CAVIN1, CAVIN2, CBX5, CBX7, CCDC170, CCDC32, CCDC85A, CCN1, CCN2, CCN5, CCNG1, CD24, CD74, CDC25B, CDC42BPA, CDC42EP1, CDC42EP4, CDC42SE1, CDH2, CDH6, CDK14, CDK18, CDK2AP1, CDKL1, CDKN1C, CDKN2B, CDR2L, CDS2, CEBPD, CEMIP2, CEND1, CES2, CFH, CHD4, CHI3L1, CHIC2, CHRAC1, CHRM3, CHST11, CHST3, CITED2, CKAP4, CKAP5, CLDN11, CLIC3, CLMN, CLN8, CMBL, CMPK1, CNEP1R1, CNTN1, CNTNAP1, COBLL1, COG8, COL12A1, COL14A1, COL1A1, COL4A1, COL4A2, COL4A3, COL4A4, COL4A6, COL5A1, COL5A2, COL6A1, COL7A1, COLEC12, COLGALT1, COQ8A, COX15, CPE, CPEB2, CPNE2, CREB3, CREB3L2, CREB5, CRISPLD2, CRTAP, CSF1, CSGALNACT2, CSRP1, CSRP2, CTDSPL, CTPS1, CTSB, CTSD, CTSH, CTSK, CUTC, CXCL3, CYRIA, DACT1, DAD1, DAPK3, DCBLD1, DCLK1, DDR2, DDX39A, DEDD2, DEGS1, DEK, DEPP1, DERL2, DES, DGLUCY, DIP2C, DIRAS1, DIRAS2, DKK1, DMAC2L, DMXL1, DNAJB11, DNAJB6, DNAJB9, DNAJC3, DOCK4, DPH5, DPP4, DPY19L1, DPYSL2, DUSP26, DYNC1I1, DYNLL1, DZIP3, E2F7, EDEM3, EDNRA, EEF2, EFHD1, EIF2AK3, EIF2S3, EIF3L, EIF4B, EIF4G2, ELL2, ELMOD2, ELN, EMC7, EML2, EMP1, EMP2, EMX2, ENC1, ENDOD1, ENOSF1, ENPP4, EPB41L2, EPGN, EPHB2, EPS8, ERFE, ERLEC1, ERMP1, ERO1A, ESM1, ESPNL, ESYT2, ETFBKMT, ETV1, EVA1C, EVC, EXOC4, EXT2, EYA1, FAM120C, FAM13C, FAM174A, FAM177A1, FAM20A, FAM3C, FANCE, FAP, FAR2, FBN1, FBN2, FBXL14, FBXO31, FBXO32, FDXR, FGF1, FGF13, FGF2, FGF7, FGFR2, FGFRL1, FHL2, FILIP1L, FKBP14, FKBP1A, FKBP5, FLNB, FLOT2, FMO4, FNBP1, FNDC1, FNDC3B, FOSL2, FOXD1, FOXN3, FOXO1, FOXRED2, FPR1, FRMD6, FSTL1, FURIN, FUS, FUT8, FYCO1, FZD6, FZD7, GAB1, GADD45A, GALM, GALNT10, GALNT2, GALNT7, GAREM2, GARRE1, GAS1, GBE1, GCNT1, GFPT1, GFRA1, GJC1, GLB1L, GLCE, GLIS3, GLUL, GMDS, GMPPB, GMPS, GNPDA1, GNS, GOLT1B, GORASP1, GORASP2, GPC4, GPC6, GPD2, GPER1, GPNMB, GPR155, GPR180, GPRASP1, GPRC5B, GPX1, GPX3, GPX7, GPX8, GRAMD2B, GREM1, GREM2, GRIP1, GSDME, GSR, GSTM3, GSTM4, GTF2E2, GUCY1A1, GUCY1A2, GULP1, GYG2, H1-2, H2AC6, H2BC8, H6PD, HABP4, HACD4, HAPLN3, HBEGF, HCN2, HDAC5, HDAC8, HDAC9, HDDC2, HDGFL3, HDIP1, HECTD1, HECTD2, HEPH, HERPUD1, HHEX, HM13, HMCN1, HMGA1, HMGA2, HNRNPH1, HPS5, HPSE, HRK, HS3ST2, HS3ST3B1, HSP90B1, HSPA13, HSPA2, HSPA4L, HSPA5, HSPB6, HSPB7, HTR7, HYOU1, ICA1L, ICAM1, ID1, ID3, IER3, IER3IP1, IFNGR2, IFT38, IGFBP3, IKBIP, IKZF2, IL11, IL13RA1, IL1RN, IL6ST, IL7R, INA, INHBA, IPO9, IRAG1, IRAK1, IRF2, IRS1, ISCA2, ITGA1, ITGA2, ITGA5, ITGAV, ITGB1, ITGB3, ITGB5, ITGB8, ITIH5, ITPKB, ITPR1, ITPRID2, IVD, IVL, IVNS1ABP, JADE2, KANK2, KAT2B, KAT6A, KCNAB1, KCNC4, KCNE4, KCNIP3, KCNK6, KCTD16, KCTD17, KCTD20, KDELR2, KIAA0232, KIAA1217, KIAA1549L, KIF13B, KIF1A, KIF26B, KIF3C, KIFC3, KITLG, KLC1, KLF10, KLF13, KLF15, KLHL22, KLHL9, KRR1, KRT10, KRTAP2-3, LACC1, LAMC2, LANCL1, LANCL2, LAPTM4B, LARGE1, LBH, LBR, LCP1, LDHA, LEFTY2, LETMD1, LGR4, LIF, LIMCH1, LIMD1, LIN7A, LIPG, LITAF, LMAN1, LMCD1, LMNA, LMO3, LMOD1, LOX, LOXL1, LOXL2, LPCAT2, LPP, LPXN, LRATD1, LRFN5, LRP11, LRP6, LRPPRC, LRRC20, LRRC59, LRRK2, LRRN3, LSAMP, LTBP2, LUM, LYPD6, LYSMD3, LYST, MACROD1, MAFK, MAGI1, MAGI2, MAML3, MAN1C1, MAOA, MAP1A, MAP1LC3B, MAP2, MAP2K1, MAP3K10, MAP3K12, MAP3K20, MAP3K5, MAP3K7CL, MAPK10, MAPRE2, MARCHF4, MATN2, MBNL1, MBOAT2, MBP, MCCC2, MCFD2, MDK, MELTF, METTL27, MFAP3L, MFSD12, MICA, MICAL1, MICAL2, MINDY1, MINPP1, MLLT11, MME, MMP15, MMP24, MNMIP1, MOGS, MORF4L2, MPP2, MPZ, MPZL3, MRGPRF, MRPL10, MRPL37, MRPS18B, MRPS27, MSN, MTA3, MTCH1, MTSS1, MYDGF, MYH10, MYL6, MYLIP, MYO18A, MYO1E, MYO9A, MYORG, MYPOP, NAA10, NAB1, NACC2, NANOS1, NARF, NAV1, NCALD, NCAM1, NCAPD2, NCDN, NDEL1, NDNF, NDRG4, NDST1, NDUFA12, NECTIN2, NEDD4, NEDD9, NEFM, NEK9, NES, NFIL3, NFIX, NHSL2, NHSL3, NIBAN1, NIT1, NLGN1, NLRP1, NMT2, NNMT, NOG, NOP53, NOVA1, NOX4, NPR3, NPTN, NR2F2, NRBF2, NREP, NRG1, NSMAF, NT5E, NTM, NTNG1, NUCKS1, NUDT4, NUDT9, NXPH4, OCIAD2, ODAPH, ODC1, ODF2L, OLFML2A, OPHN1, ORMDL2, ORMDL3, OSBP2, OSBPL10, OSBPL9, OSTC, OXA1L, OXCT1, P2RX7, P3H1, P3H4, P4HA1, P4HA2, P4HB, PABPC1, PACC1, PACS1, PAM, PARM1, PATZ1, PAWR, PBX1, PC, PCDH10, PCDH18, PCDH9, PCDHGB7, PCNX1, PCYT2, PDCD1LG2, PDE11A, PDE3A, PDE5A, PDE7B, PDIA4, PDIA6, PDLIM4, PDLIM7, PEA15, PELO, PEX13, PFKFB4, PFKP, PFN1, PGD, PGRMC2, PHACTR4, PHEX, PHF3, PHKA1, PHLDA1, PHLDB2, PIAS1, PICALM, PID1, PIEZO1, PIP4P2, PITX1, PKD1L2, PKD2, PKP2, PLAU, PLAUR, PLCL2, PLEKHA4, PLEKHA6, PLEKHG3, PLEKHG5, PLIN4, PLOD2, PLOD3, PLP2, PLPP1, PLPP3, PLTP, PLXDC2, PLXNA3, PLXNA4, PMEPA1, PNMA2, PNP, PODXL, POFUT2, POGLUT2, POLD4, POLR2M, POMP, POMT2, PON2, POSTN, PPARGC1A, PPIC, PPIF, PPM1K, PPP1CB, PPP1R12B, PPP1R13L, PPP1R3C, PPP4C, PPTC7, PRDM5, PRICKLE1, PRKAA1, PRKAR1A, PRKCA, PRKG2, PRLR, PRPF8, PRRX1, PRTFDC1, PRUNE2, PSAP, PSD3, PSIP1, PSMB9, PSMD2, PSME4, PTGER2, PTGIS, PTGS2, PTHLH, PTP4A3, PTPRK, PTPRU, PTS, PVR, PXDC1, PXDN, PXN, PYCARD, PYGB, QPCTL, QSOX2, RAB1A, RAB23, RAB27B, RAB3B, RAB3IL1, RABGAP1, RAD54L2, RALA, RAP1GAP2, RAP2B, RAPGEF1, RASL10B, RASSF1, RASSF2, RASSF5, RBM43, RBMS3, RBPMS, RBPMS2, RCAN2, RCC2, RECK, REEP1, RELT, RERG, REV3L, RGS16, RHOB, RICTOR, RIMOC1, RIN2, RNF121, RNF128, RNF141, RNF152, RNF215, RNFT1, RNMT, ROCK2, RORB, RPL12, RPL3, RPL5, RPS6KA2, RRBP1, RTN4R, RUNX1T1, S100A11, S100A16, S1PR3, SACK1G, SAMD5, SARAF, SAT1, SC5D, SCAMP2, SCIN, SCMH1, SCN2A, SCN3A, SDCBP, SEC11C, SEC14L2, SEC23A, SEC23B, SEC61A1, SEL1L, SELENBP1, SEMA3A, SEMA3C, SEMA3D, SEMA3E, SEMA7A, SEPTIN9, SERINC2, SERP1, SERPINE1, SERPINE2, SERPINH1, SESTD1, SF3B3, SFRP1, SGPL1, SH3BP5L, SH3GL2, SH3KBP1, SH3RF3, SHB, SHISAL1, SIAE, SIK2, SIN3A, SKIL, SLC10A3, SLC12A2, SLC12A7, SLC14A1, SLC16A2, SLC17A5, SLC19A2, SLC20A1, SLC20A2, SLC25A29, SLC26A2, SLC26A4, SLC26A6, SLC27A1, SLC2A12, SLC2A13, SLC2A6, SLC31A1, SLC33A1, SLC35B3, SLC35C1, SLC35E1, SLC35F3, SLC36A1, SLC38A7, SLC39A13, SLC39A7, SLC41A2, SLC43A2, SLC47A1, SLC5A3, SLC60A2, SLC9A1, SLC9A9, SMAD3, SMAD7, SMARCA1, SMARCC2, SMC2, SMCHD1, SMIM10, SMIM3, SMOC1, SMURF2, SMYD5, SNN, SNTB2, SNX24, SNX25, SOAT1, SOD2, SOD3, SORBS1, SORBS2, SORCS2, SPARC, SPCS2, SPECC1, SPEG, SPTBN5, SPTLC3, SREBF1, SRM, SRPRB, SRSF7, SSBP2, SSR1, SSR3, ST13, ST6GALNAC5, STAG2, STARD4, STAT5A, STAT5B, STC2, STEAP2, STOM, STOML1, STXBP6, SUCLG2, SURF4, SV2A, SVEP1, SVIL, SYNE2, SYNE3, SYNGR1, SYNGR2, SYNPO2, SYT14, SYT7, SYTL2, SYVN1, TAF11, TAF13, TAF9B, TAGLN2, TBC1D2B, TBC1D5, TBC1D7, TBCD, TBCK, TBL1X, TBL1XR1, TBL2, TCEA3, TEC, TENM2, TENM3, TENM4, TFAP4, TFG, TFPI2, TGFBI, TGFBR1, TGFBR3, TGM2, THBD, THBS1, THBS2, THSD7A, TIMM17A, TIMM8B, TIPARP, TIPE3, TLL2, TLR4, TM4SF1, TM9SF3, TMC7, TMCO4, TMED2, TMED7, TMED9, TMEM106A, TMEM132B, TMEM167A, TMEM200B, TMEM38A, TMEM45A, TMEM59, TMEM87B, TMT1A, TMTC2, TNFRSF10D, TNFRSF11B, TNFRSF12A, TNFRSF21, TOR1AIP2, TOX, TPCN1, TPD52, TPD52L1, TPM1, TPM2, TPP1, TRABD2A, TRAPPC14, TRAPPC9, TRIM2, TRIM22, TRPC4, TSC22D1, TSLIG3A, TSPAN15, TSPAN2, TSPAN7, TTC39A, TTC39B, TTC7A, TUB, TUBB2A, TVP23B, TWIST1, TXNDC15, TXNL4A, TYSND1, UACA, UBA5, UBA7, UBE2A, UBE2B, UBE2J1, ULBP2, USB1, USP13, USP3, USP33, UST, UTRN, VASN, VAT1, VCAN, VEGFA, VEGFC, VGLL3, VLDLR, VMP1, VOPP1, VPS13C, VPS51, VTN, VWA5A, VWA8, WASF2, WBP1L, WEE1, WNT2B, WNT5B, WNT7B, XRCC4, XYLT1, YIPF3, YIPF5, ZC3H12C, ZC3H6, ZDHHC17, ZDHHC18, ZEB1, ZEB2, ZFHX4, ZFPM2, ZNF106, ZNF277, ZNF395

Column: pone.0318125.s004.xlsx-iact_ALL-gene_ID
Genes (1133): A2M, AARS1, ABCA1, ABCC1, ABCC10, ABCD2, ABLIM1, ABR, ABRAXAS1, ABTB3, ACACA, ACAD10, ACADL, ACADSB, ACLY, ACTC1, ACTN1, ADAM12, ADAM19, ADAMTS15, ADARB1, ADCY7, ADPGK, ADRA2C, AFF3, AGFG2, AGL, AGT, AHNAK, AHR, AK4, AKAP6, AKTIP, ALDH1A1, ALDH1L2, ALDH3A2, ALDH3B1, ALDH4A1, ALDH6A1, ALPK3, AMIGO2, AMOT, AMOTL1, ANGPTL2, ANGPTL4, ANK1, ANKFY1, ANKRD28, ANKRD33B, ANKRD52, ANP32B, AOPEP, AP1S1, APCDD1L, APLN, APLP1, APLP2, APOBEC3C, APOL6, AQR, ARF1, ARF4, ARHGAP20, ARHGAP28, ARHGAP35, ARHGAP6, ARHGEF12, ARHGEF2, ARL15, ARL8A, ARNT2, ARPC2, ARPIN, ARRDC4, ARSD, ARSJ, ASIC1, ATE1, ATF3, ATM, ATOH8, ATOSA, ATOSB, ATP10A, ATP5MC2, ATP6AP1, ATP6V0B, ATP6V1A, ATP6V1G1, ATP8B2, ATPAF1, ATRX, AUP1, AXIN2, AXL, B4GALNT1, B4GALT1, B4GALT2, B4GALT4, B4GALT7, BABAM2, BACE2, BACH1, BAK1, BCAM, BCAT1, BCL2, BCL6, BCL9L, BDH1, BHLHE40, BHLHE41, BICC1, BIN1, BIRC2, BLOC1S2, BMAL2, BMP3, BNC2, BPNT2, BRINP1, BSG, BTN2A1, BTN3A2, C11orf24, C12orf75, C1RL, C1orf115, C1orf21, C1orf52, C1orf56, C2, C2CD2, C2CD2L, C3orf18, C5orf15, CA5B, CAB39, CACHD1, CACNA2D1, CADM1, CALB2, CALD1, CALM2, CALU, CAMK2D, CAND2, CAP1, CARD10, CARHSP1, CAVIN1, CAVIN2, CBX5, CBX7, CCDC170, CCDC32, CCDC85A, CCN1, CCN2, CCN5, CCNG1, CD24, CD74, CDC25B, CDC42BPA, CDC42EP1, CDC42EP4, CDC42SE1, CDH2, CDH6, CDK14, CDK18, CDK2AP1, CDKL1, CDKN1C, CDKN2B, CDR2L, CDS2, CEBPD, CEMIP2, CEND1, CES2, CFH, CHD4, CHI3L1, CHIC2, CHRAC1, CHRM3, CHST11, CHST3, CITED2, CKAP4, CKAP5, CLDN11, CLIC3, CLMN, CLN8, CMBL, CMPK1, CNEP1R1, CNTN1, CNTNAP1, COBLL1, COG8, COL12A1, COL14A1, COL1A1, COL4A1, COL4A2, COL4A3, COL4A4, COL4A6, COL5A1, COL5A2, COL6A1, COL7A1, COLEC12, COLGALT1, COQ8A, COX15, CPE, CPEB2, CPNE2, CREB3, CREB3L2, CREB5, CRISPLD2, CRTAP, CSF1, CSGALNACT2, CSRP1, CSRP2, CTDSPL, CTPS1, CTSB, CTSD, CTSH, CTSK, CUTC, CXCL3, CYRIA, DACT1, DAD1, DAPK3, DCBLD1, DCLK1, DDR2, DDX39A, DEDD2, DEGS1, DEK, DEPP1, DERL2, DES, DGLUCY, DIP2C, DIRAS1, DIRAS2, DKK1, DMAC2L, DMXL1, DNAJB11, DNAJB6, DNAJB9, DNAJC3, DOCK4, DPH5, DPP4, DPY19L1, DPYSL2, DUSP26, DYNC1I1, DYNLL1, DZIP3, E2F7, EDEM3, EDNRA, EEF2, EFHD1, EIF2AK3, EIF2S3, EIF3L, EIF4B, EIF4G2, ELL2, ELMOD2, ELN, EMC7, EML2, EMP1, EMP2, EMX2, ENC1, ENDOD1, ENOSF1, ENPP4, EPB41L2, EPGN, EPHB2, EPS8, ERFE, ERLEC1, ERMP1, ERO1A, ESM1, ESPNL, ESYT2, ETFBKMT, ETV1, EVA1C, EVC, EXOC4, EXT2, EYA1, FAM120C, FAM13C, FAM174A, FAM177A1, FAM20A, FAM3C, FANCE, FAP, FAR2, FBN1, FBN2, FBXL14, FBXO31, FBXO32, FDXR, FGF1, FGF13, FGF2, FGF7, FGFR2, FGFRL1, FHL2, FILIP1L, FKBP14, FKBP1A, FKBP5, FLNB, FLOT2, FMO4, FNBP1, FNDC1, FNDC3B, FOSL2, FOXD1, FOXN3, FOXO1, FOXRED2, FPR1, FRMD6, FSTL1, FURIN, FUS, FUT8, FYCO1, FZD6, FZD7, GAB1, GADD45A, GALM, GALNT10, GALNT2, GALNT7, GAREM2, GARRE1, GAS1, GBE1, GCNT1, GFPT1, GFRA1, GJC1, GLB1L, GLCE, GLIS3, GLUL, GMDS, GMPPB, GMPS, GNPDA1, GNS, GOLT1B, GORASP1, GORASP2, GPC4, GPC6, GPD2, GPER1, GPNMB, GPR155, GPR180, GPRASP1, GPRC5B, GPX1, GPX3, GPX7, GPX8, GRAMD2B, GREM1, GREM2, GRIP1, GSDME, GSR, GSTM3, GSTM4, GTF2E2, GUCY1A1, GUCY1A2, GULP1, GYG2, H1-2, H2AC6, H2BC8, H6PD, HABP4, HACD4, HAPLN3, HBEGF, HCN2, HDAC5, HDAC8, HDAC9, HDDC2, HDGFL3, HDIP1, HECTD1, HECTD2, HEPH, HERPUD1, HHEX, HM13, HMCN1, HMGA1, HMGA2, HNRNPH1, HPS5, HPSE, HRK, HS3ST2, HS3ST3B1, HSP90B1, HSPA13, HSPA2, HSPA4L, HSPA5, HSPB6, HSPB7, HTR7, HYOU1, ICA1L, ICAM1, ID1, ID3, IER3, IER3IP1, IFNGR2, IFT38, IGFBP3, IKBIP, IKZF2, IL11, IL13RA1, IL1RN, IL6ST, IL7R, INA, INHBA, IPO9, IRAG1, IRAK1, IRF2, IRS1, ISCA2, ITGA1, ITGA2, ITGA5, ITGAV, ITGB1, ITGB3, ITGB5, ITGB8, ITIH5, ITPKB, ITPR1, ITPRID2, IVD, IVL, IVNS1ABP, JADE2, KANK2, KAT2B, KAT6A, KCNAB1, KCNC4, KCNE4, KCNIP3, KCNK6, KCTD16, KCTD17, KCTD20, KDELR2, KIAA0232, KIAA1217, KIAA1549L, KIF13B, KIF1A, KIF26B, KIF3C, KIFC3, KITLG, KLC1, KLF10, KLF13, KLF15, KLHL22, KLHL9, KRR1, KRT10, KRTAP2-3, LACC1, LAMC2, LANCL1, LANCL2, LAPTM4B, LARGE1, LBH, LBR, LCP1, LDHA, LEFTY2, LETMD1, LGR4, LIF, LIMCH1, LIMD1, LIN7A, LIPG, LITAF, LMAN1, LMCD1, LMNA, LMO3, LMOD1, LOX, LOXL1, LOXL2, LPCAT2, LPP, LPXN, LRATD1, LRFN5, LRP11, LRP6, LRPPRC, LRRC20, LRRC59, LRRK2, LRRN3, LSAMP, LTBP2, LUM, LYPD6, LYSMD3, LYST, MACROD1, MAFK, MAGI1, MAGI2, MAML3, MAN1C1, MAOA, MAP1A, MAP1LC3B, MAP2, MAP2K1, MAP3K10, MAP3K12, MAP3K20, MAP3K5, MAP3K7CL, MAPK10, MAPRE2, MARCHF4, MATN2, MBNL1, MBOAT2, MBP, MCCC2, MCFD2, MDK, MELTF, METTL27, MFAP3L, MFSD12, MICA, MICAL1, MICAL2, MINDY1, MINPP1, MLLT11, MME, MMP15, MMP24, MNMIP1, MOGS, MORF4L2, MPP2, MPZ, MPZL3, MRGPRF, MRPL10, MRPL37, MRPS18B, MRPS27, MSN, MTA3, MTCH1, MTSS1, MYDGF, MYH10, MYL6, MYLIP, MYO18A, MYO1E, MYO9A, MYORG, MYPOP, NAA10, NAB1, NACC2, NANOS1, NARF, NAV1, NCALD, NCAM1, NCAPD2, NCDN, NDEL1, NDNF, NDRG4, NDST1, NDUFA12, NECTIN2, NEDD4, NEDD9, NEFM, NEK9, NES, NFIL3, NFIX, NHSL2, NHSL3, NIBAN1, NIT1, NLGN1, NLRP1, NMT2, NNMT, NOG, NOP53, NOVA1, NOX4, NPR3, NPTN, NR2F2, NRBF2, NREP, NRG1, NSMAF, NT5E, NTM, NTNG1, NUCKS1, NUDT4, NUDT9, NXPH4, OCIAD2, ODAPH, ODC1, ODF2L, OLFML2A, OPHN1, ORMDL2, ORMDL3, OSBP2, OSBPL10, OSBPL9, OSTC, OXA1L, OXCT1, P2RX7, P3H1, P3H4, P4HA1, P4HA2, P4HB, PABPC1, PACC1, PACS1, PAM, PARM1, PATZ1, PAWR, PBX1, PC, PCDH10, PCDH18, PCDH9, PCDHGB7, PCNX1, PCYT2, PDCD1LG2, PDE11A, PDE3A, PDE5A, PDE7B, PDIA4, PDIA6, PDLIM4, PDLIM7, PEA15, PELO, PEX13, PFKFB4, PFKP, PFN1, PGD, PGRMC2, PHACTR4, PHEX, PHF3, PHKA1, PHLDA1, PHLDB2, PIAS1, PICALM, PID1, PIEZO1, PIP4P2, PITX1, PKD1L2, PKD2, PKP2, PLAU, PLAUR, PLCL2, PLEKHA4, PLEKHA6, PLEKHG3, PLEKHG5, PLIN4, PLOD2, PLOD3, PLP2, PLPP1, PLPP3, PLTP, PLXDC2, PLXNA3, PLXNA4, PMEPA1, PNMA2, PNP, PODXL, POFUT2, POGLUT2, POLD4, POLR2M, POMP, POMT2, PON2, POSTN, PPARGC1A, PPIC, PPIF, PPM1K, PPP1CB, PPP1R12B, PPP1R13L, PPP1R3C, PPP4C, PPTC7, PRDM5, PRICKLE1, PRKAA1, PRKAR1A, PRKCA, PRKG2, PRLR, PRPF8, PRRX1, PRTFDC1, PRUNE2, PSAP, PSD3, PSIP1, PSMB9, PSMD2, PSME4, PTGER2, PTGIS, PTGS2, PTHLH, PTP4A3, PTPRK, PTPRU, PTS, PVR, PXDC1, PXDN, PXN, PYCARD, PYGB, QPCTL, QSOX2, RAB1A, RAB23, RAB27B, RAB3B, RAB3IL1, RABGAP1, RAD54L2, RALA, RAP1GAP2, RAP2B, RAPGEF1, RASL10B, RASSF1, RASSF2, RASSF5, RBM43, RBMS3, RBPMS, RBPMS2, RCAN2, RCC2, RECK, REEP1, RELT, RERG, REV3L, RGS16, RHOB, RICTOR, RIMOC1, RIN2, RNF121, RNF128, RNF141, RNF152, RNF215, RNFT1, RNMT, ROCK2, RORB, RPL12, RPL3, RPL5, RPS6KA2, RRBP1, RTN4R, RUNX1T1, S100A11, S100A16, S1PR3, SACK1G, SAMD5, SARAF, SAT1, SC5D, SCAMP2, SCIN, SCMH1, SCN2A, SCN3A, SDCBP, SEC11C, SEC14L2, SEC23A, SEC23B, SEC61A1, SEL1L, SELENBP1, SEMA3A, SEMA3C, SEMA3D, SEMA3E, SEMA7A, SEPTIN9, SERINC2, SERP1, SERPINE1, SERPINE2, SERPINH1, SESTD1, SF3B3, SFRP1, SGPL1, SH3BP5L, SH3GL2, SH3KBP1, SH3RF3, SHB, SHISAL1, SIAE, SIK2, SIN3A, SKIL, SLC10A3, SLC12A2, SLC12A7, SLC14A1, SLC16A2, SLC17A5, SLC19A2, SLC20A1, SLC20A2, SLC25A29, SLC26A2, SLC26A4, SLC26A6, SLC27A1, SLC2A12, SLC2A13, SLC2A6, SLC31A1, SLC33A1, SLC35B3, SLC35C1, SLC35E1, SLC35F3, SLC36A1, SLC38A7, SLC39A13, SLC39A7, SLC41A2, SLC43A2, SLC47A1, SLC5A3, SLC60A2, SLC9A1, SLC9A9, SMAD3, SMAD7, SMARCA1, SMARCC2, SMC2, SMCHD1, SMIM10, SMIM3, SMOC1, SMURF2, SMYD5, SNN, SNTB2, SNX24, SNX25, SOAT1, SOD3, SORBS1, SORBS2, SORCS2, SPARC, SPCS2, SPECC1, SPEG, SPTBN5, SPTLC3, SREBF1, SRM, SRPRB, SRSF7, SSBP2, SSR1, SSR3, ST13, ST6GALNAC5, STAG2, STARD4, STAT5A, STAT5B, STC2, STEAP2, STOM, STOML1, STXBP6, SUCLG2, SURF4, SV2A, SVEP1, SVIL, SYNE2, SYNE3, SYNGR1, SYNGR2, SYNPO2, SYT14, SYT7, SYTL2, SYVN1, TAF11, TAF13, TAF9B, TAGLN2, TBC1D2B, TBC1D5, TBCD, TBCK, TBL1X, TBL1XR1, TBL2, TCEA3, TEC, TENM2, TENM3, TENM4, TFAP4, TFG, TFPI2, TGFBI, TGFBR1, TGFBR3, TGM2, THBD, THBS1, THBS2, THSD7A, TIMM17A, TIMM8B, TIPARP, TIPE3, TLL2, TLR4, TM4SF1, TM9SF3, TMC7, TMCO4, TMED2, TMED7, TMED9, TMEM106A, TMEM132B, TMEM167A, TMEM200B, TMEM38A, TMEM45A, TMEM59, TMEM87B, TMT1A, TMTC2, TNFRSF10D, TNFRSF11B, TNFRSF12A, TNFRSF21, TOR1AIP2, TOX, TPCN1, TPD52, TPD52L1, TPM1, TPM2, TPP1, TRABD2A, TRAPPC14, TRAPPC9, TRIM2, TRIM22, TRPC4, TSC22D1, TSLIG3A, TSPAN15, TSPAN2, TSPAN7, TTC39A, TTC39B, TTC7A, TUB, TUBB2A, TVP23B, TWIST1, TXNDC15, TXNL4A, TYSND1, UACA, UBA5, UBA7, UBE2A, UBE2B, UBE2J1, ULBP2, USB1, USP13, USP3, USP33, UST, UTRN, VASN, VAT1, VCAN, VEGFA, VEGFC, VGLL3, VLDLR, VMP1, VOPP1, VPS13C, VPS51, VTN, VWA5A, VWA8, WASF2, WBP1L, WEE1, WNT2B, WNT5B, WNT7B, XRCC4, XYLT1, YIPF3, YIPF5, ZC3H12C, ZC3H6, ZDHHC17, ZDHHC18, ZEB1, ZEB2, ZFHX4, ZFPM2, ZNF106, ZNF277, ZNF395
